Source: Rummagene, which extracts columns of genes from supplementary tables. Genes are given as human symbols even where the study used another organism, and not in the table's order.

Genes (64): SAT1, VDAC2, GPX4, HMGCR, CHMP5, PCBP2, NOX1, STEAP3, SLC7A11, NOX4, SLC11A2, GCH1, ACSL1, TFRC, BACH1, PCBP1, LPCAT3, POR, SAT2, SLC39A14, MAP1LC3A, ATG5, ATG7, SLC3A2, ACSL6, CYBB, COQ2, ACSL5, CISD1, SLC38A1, HMOX1, GSS, SLC40A1, CHMP6, TXNRD1, FTMT, AIFM2, FDFT1, FTL, NCOA4, TF, AKR1C3, CTH, FTH1, TP53, PHKG2, MAP1LC3C, ALOX15, AKR1C2, SLC39A8, AKR1C1, CBS, CP, HSPB1, ACSL4, GCLM, MAP1LC3B, GCLC, VDAC3, ACSL3, PRNP, IREB2, SLC1A5, DPP4
Column: Table_2.xlsx-Sheet1-Table_S2_The_64_ferroptosis-related_genes
Caption: and cuproptosis gene set. A total of 64 ferroptosis-related genes were obtained from MigDB (**Supplementary Table S2**)  Click here for additional data file

Genes (16): MTF1, LIAS, PDHA1, ATP7A, LIPT1, CDKN2A, FDX1, LIPT2, PDHB, DLD, GCSH, MPC1, ATP7B, SLC32A1, GLS, DLAT
Column: Table_3.xlsx-Sheet1-Table_S3_The_16_cuproptosis-related_genes
Caption: MigDB (Supplementary Table S2). The 16 cuproptosis-related genes were collected from previous literature (26) (**Supplementary Table S3**)  Click here for additional data file

Genes (5): LUM, TIMP1, THBS2, COL3A1, ALDOA
Column: Table_7.xlsx-Sheet1-Table_S7_LASSO_coefficients
Caption: are shown in Figure 6B that 5 feature genes were obtained (Table 1 and **Supplementary Table S7**)  Click here for additional data file

Genes (858): COL4A2, EPHB1, PTPRZ1, TMC4, GSDMB, ZWINT, FJX1, FGF13, BMAL2, SRGAP1, INAVA, ASNS, CRP, COL6A3, CEP15, CBS, IFI30, ATF3, IGFBP7, TREM2, FOXD1, SMOC1, GEM, DOC2B, UROC1, AASS, LPL, COXFA4L3, EPB41L4B, HTRA1, B3GNT5, TUBA1B, CDCA3, HAO2, SLC38A1, SLC13A5, SQSTM1, PALM2AKAP2, BIK, APOBEC3B, PZP, COL11A1, CEP55, CHST4, CCN4, TMEM52, ST3GAL6, LPCAT1, NR4A2, IGDCC4, SYDE2, ENO3, NEU4, PLP2, CYP7A1, DCDC1, SLITRK3, MYL12B, GCNT3, LOXL1, CLIP4, ELL2, ABCA8, CYP26A1, RARRES1, SERPINH1, ATOH7, GPR83, CLEC4M, ENHO, KLRF1, MAGEB18, KCNN4, CAPN6, D2HGDH, NETO2, RRM2, ALAS1, ACSM3, CXCL10, PLCXD1, PER2, LAMC2, NEURL3, DCDC2, KLF6, SIAH2, SLAMF8, MME, LRRC69, GINS1, WFDC12, TTLL1, IRS1, GPNMB, SLC27A5, TESC, LDLR, CYP1A2, RSPH1, ATL1, ADH6, CSRNP1, CLEC11A, KRT18, SH3YL1, ITGA6, TACSTD2, COL1A2, PCOLCE2, HEPACAM, EYS, ZNF331, ID2, GBA3, OR2W1, TM4SF1, BDKRB2, SLC6A16, LIMS3, AKR1B10, CAPG, H2AC6, UHRF1, SLPI, H2AC17, SCG5, LRRC18, LRRC1, ADAMTS12, LIMK2, NUSAP1, MAD2L1, PRSS23, AGBL2, OR5K1, TACC3, TES, MACROH2A2, C9orf72, SORD, EZH2, IGFBP1, KHK, DIRAS2, ECHDC2, PKLR, TP53I3, FMO1, CRCT1, COL5A1, NPY1R, TRIM73, UNC119, CCDC39, DTL, EFEMP1, UBE2Q2, RHOB, H1-3, ABCB4, COQ10A, GOLM1, PCSK6, COL10A1, MYF6, NKX6-1, LGSN, TCEAL9, AADAT, F13A1, S100A6, COL4A1, HDX, SULT1E1, DUSP1, TAS2R16, GSTA1, NCF2, DOK6, G6PD, CD34, TNN, SLC16A9, KRT23, GNE, NCAPG, UPB1, IRS2, CCN5, CDKN3, S100A10, ASB9, FBLN2, LIF, CCN1, CLGN, CETP, TXNRD1, KRT19, COMP, TGM2, HOATZ, GADD45B, SLCO1B3, CLEC4G, ZNF792, NHSL3, SLC35C1, FNDC1, CHI3L1, PHGR1, RHOC, TMEM106C, IMPG1, SUSD5, SLFNL1, CXCL2, SLC12A2, DSG1, LGALS3, THBS2, CYP4F3, CYP3A7, CGREF1, ELOVL7, ZNF385B, FOLH1, CYP3A43, C5orf46, AR, EMP1, SCRN1, NPAS2, PODXL, HEATR4, IL13RA2, ASPA, RCAN1, SLC25A25, TIGAR, LYPD1, JAG1, MT1F, RAB25, ADGRA3, SERPINA5, IER2, CAP2, MB, G6PC1, ANXA8, APLP1, GPX8, PTPRT, TUBB3, FABP4, LTBP2, CEBPD, PYGB, GSN, SLC39A12, ERN1, COL6A6, CBR3, PPBP, ITGA2, FTCD, ANKRD37, IER3, GNMT, GADD45G, KIF25, N4BP2L1, ZNF439, H2BC1, DEPDC1, TUBA1C, RDH16, FBXL2, SLC47A1, CCL4, PCSK5, PMEPA1, SCN3B, IL27, KCNJ3, SERPINE2, GZMK, NRTN, SULT1C2, SLC9D1, ESRP1, VSIG2, PRSS3, PALLD, SLC1A2, CLDN14, CPEB3, DNAJC6, TMPRSS3, MSN, PLA2G7, OAT, BUB1B, PDZK1IP1, C1orf198, TOMM40L, GXYLT2, HBEGF, BICC1, C9orf50, GABRE, RORC, RAPH1, PAIP2B, KLF9, ITGB6, ALDH6A1, EMILIN3, HAAO, EEF1A2, CD52, EPHA3, ESR1, SRPX2, CLIC6, CDK1, OSMR, COL16A1, FST, MUC6, DYNLT5, TUBA1A, PVALB, GSTA3, FABP5, KRTAP4-4, INSIG1, CTHRC1, OAZ3, TRIP13, FAM3B, THY1, DDIT4, CD58, RGS2, ITGAV, PCLAF, TPM1, MGP, BCHE, PRR15L, S100A11, C12orf75, CNDP1, ZG16B, B3GAT1, CCDC80, PAPLN, NIPAL2, MAMDC4, SLC67A1, RGS1, ORMDL2, RGS4, FAM169A, RCL1, FOSB, TRIM49, PRKAA2, ANXA4, ABCB1, HRCT1, PER3, GALNT12, ADM2, CXCL6, PMP22, LCAT, NAT14, PLP1, LGI1, RAD51AP1, DNMT3L, SRD5A1, GPR34, PIGR, CACNA2D1, ANXA5, BBOX1, HGF, ERRFI1, ADCY10, TAGLN2, AKR1C3, CDC20, PELP1, UBE2T, CFHR3, NR4A3, CKMT2, MYOT, HAMP, KIF11, IYD, NTF3, ENPP3, AVPR1A, HJURP, CLDN7, SLCO4C1, PGLYRP2, ALDH3A1, SPP1, FXYD1, CST2, CA9, KCND2, PTGFR, EPHX2, TTC9, SOX9, EPS8L3, TXK, F2RL1, VCAN, MEGF10, CXCL5, EPCAM, RTL5, SLC44A3, NUF2, FANCI, KRT7, FOXM1, ARRDC2, DPH2, LCN2, EGR3, CCL11, PTTG1, DTNA, KDELR3, C19orf33, CTH, NFIL3, HLF, COL1A1, SLC16A10, ETNK2, CDHR5, ADAMTS2, LRCH2, TCIM, MELK, CPXM1, PLAU, ANKRD52, CDH6, SLC38A4, ADH4, SPINT1, SEL1L3, PLA2G4F, SMOC2, UBE2C, CYP1A1, CBLN4, RNASE6, MFSD6, C1orf116, TKFC, SPC25, ISG20, ANLN, CCDC102B, MLLT11, TIMP1, PRAMEF10, RAB3B, ZFP36, CUX2, MAP2K1, XK, ANXA13, MVP, VTCN1, TTK, GSTT2, TXN, LOXL4, GLS2, ADAMDEC1, CABYR, CLEC5A, SIK1, IL12RB2, RNF152, PLGLB2, CHAC1, KLHL29, CIDEC, MAP1B, MAT1A, SERPINE1, SLITRK6, IGFALS, ADGRG1, MYH3, FAP, SORT1, ADRA1A, FAM151A, GPC3, PDK4, LXN, STMN2, CD109, SORL1, SPA17, LBP, KCNN2, CCL15, CD69, ARL14, MND1, MS4A14, EGR2, CMBL, CCL20, IDO2, HKDC1, MYBPC1, MARCO, PLAC8, MORC4, CHAF1B, CCL3, CSTB, ANO10, PON2, MDK, EFHD1, ACACB, RTN4RL2, SLC22A15, CLDN4, EXO1, CFHR4, CYP11A1, KPNA2, SALL4, SPINK6, FBN1, CAPN2, PLXNC1, TOP6BL, FZD6, HES4, GAS2L3, CLDN10, MCM2, SLC7A1, CDH11, TSC22D3, CIMAP1C, KCNS3, LYG2, PBK, BEX2, CCL18, KIF4A, CACNG3, FAT1, ZG16, MICAL1, CAPN3, IL20RB, GTF3C6, TMCC1, HMMR, SLC22A1, ADRA2A, PSAT1, CXCL1, IGFBPL1, ENPP2, BHMT, CALML6, RAD54L2, KLHL15, MNX1, OR7A17, DBNDD1, FCN2, TRIM6, ADCY1, NR4A1, PTGFRN, MT1M, SEC31B, NR1I3, ASCL1, STEAP1, ANXA2, SOX4, IER5L, ACADSB, MEP1B, APOA5, NPSA, SLC6A1, LAMB3, ADAM9, CENPE, DEPDC1B, GLYAT, ANXA3, EIF5A2, SSTR1, CENPM, GABBR1, LHFPL2, ARMCX2, PAPPA, TMEM139, TGDS, EHF, GASK1A, TPPP3, TOB1, CCNA2, FGF19, HEXB, CENPK, JUNB, BCAT1, NOD2, NANOS1, JCHAIN, LANCL3, GPX2, COBLL1, GRHL3, PAFAH1B3, CA12, CRIP3, NME1, FBXO15, ARSJ, ECT2, SAA1, IL32, UPP2, VNN2, SDS, SPINK1, SRXN1, CHAD, LUM, ZCWPW1, BIRC3, OLR1, LGALS4, CD5L, CCL25, CARMIL3, TNFRSF17, ME1, SLC19A2, IL18, FOXR2, IL1RAP, ALPK3, MUC13, GLIS3, DGAT2, HPS5, CD300LF, MOXD1, ITGBL1, FBXL16, LIME1, PAQR5, EPO, RRH, RANBP3L, CDCA5, SLFN12, MT1G, PPIC, BATF, THRSP, FNIP2, NDC80, PRG4, CD24, GK2, RNASE1, TMEM45B, ECRG4, CACNB2, ZFAND5, PDGFA, KCTD11, TRNP1, LAMA2, SAMD13, DUSP4, CTNNA3, SYBU, PSG5, S100P, B3GNT3, PLIN1, TAS2R7, WNT4, HTR2B, PPP1R1A, SIRT1, ZNF461, LYVE1, TPX2, OXTR, E2F8, FCGR1A, ALDH1L1, AEBP1, PPM1K, DHRS2, TAS2R41, RHBG, TRIM47, COL5A2, PCDHB13, TUBB2B, RTL8A, TMEM200A, GMNN, PKIB, BACE2, PAGE4, DIRAS3, CYP2C19, ACSL4, RACGAP1, TRIM63, DEFB107A, MARCKS, KANK4, SLC34A2, PLPP2, MN1, TNFAIP8, NEK2, LYZ, CDC45, CST9L, CRY2, CDR2L, PATL2, RND2, EPDR1, AQP1, VAMP5, HAPLN4, GPR88, PROM1, HSPB8, KRT222, CFTR, DCXR, SPINT2, HS3ST2, IL10, VIPR1, ABCG2, CDC7, TOP2A, TK1, ADRB2, SCARA5, IL6R, CXCL14, NQO1, ASPG, MC5R, PHLDA2, ASB15, MT1H, ANO1, PRAG1, NCAM2, ALDOA, PLVAP, TNFRSF12A, APOA4, TCP10L, MBLAC1, DCX, ZBTB33, DLGAP5, KRT8, FAM9B, P2RX5, TMEM119, TTC36, AKR1D1, MPV17, DUSP2, USP5, IL1RN, ALDH2, MMP7, CCNB1, KIF20A, TGFBI, FOS, SUSD2, LRFN5, EGR1, FAM3D, SMIM29, GABRA6, DEFB1, ZDHHC11, RAB38, ENPP5, DUSP10, PCDH17, IFI44L, ADGRG2, CFP, COMMD8, PAQR4, GSDME, CHST9, TYMS, IGSF21, TMEM92, VWF, CLEC1B, CCS, SOCS2, TRIB1, ACOT6, GNAO1, COL3A1, C2CD4A, PLIN5, LOXL2, DNAI3, SRD5A2, COL15A1, FAIM, ADRB1, ASPM
Column: Table_5.xlsx-Table_S5-Table_S5_DEGs_AH_vs_Con
Caption: total of 877 DEGs, including 519 up-regulated genes and 358 down-regulated genes (Figure 5A) (**Supplementary Table S5**)  Click here for additional data file

Paper: PMC10117880
